Gene lists read by software from the paper's tables and supplementary files (Rummagene). Names were converted to human gene symbols, whatever the organism studied; row order is not kept.

Genes (14): ATF3, CEBPB, CHD1, CHD2, CTCF, JUND, MAFK, RAD21, REST, SIX5, SP1, SRF, TAF1, TBP
Column: pcbi.1003501.s008.docx-0-Factor
Caption: table as opposed to the table of read counts produced by the window approach (**Table S1**)  MultiGPS increases sensitivity for detecting cell-type specific binding events. edgeR was used to do a three-condition analysis across the Tier 1 cell types for each protein, where each cell type/protein pair was performed twice. Recommended edgeR practices were used to estimate normalization factors and overdispersion amounts, and sites that had any condition-specific signature (testing for any of the coefficients in the regression model to be nonzero) were identified. The table reports the number of sites reported as significant by edgeR (FDR<0.01).(DOCX)  Click here for additional data file

Paper: PMC3967921
